Gene lists read by software from the paper's tables and supplementary files (Rummagene). Names were converted to human gene symbols, whatever the organism studied; row order is not kept.

Genes (1391): AAAS, AARS1, AASS, ABCB11, ABCC6, ABCC9, ABCD1, ABCD4, ABHD5, ACAD9, ACADM, ACADS, ACADVL, ACAN, ACAT1, ACO2, ACOX1, ACP5, ACSL4, ACTA2, ACTB, ACTG1, ACTL6A, ACVR1, ACY1, ADA, ADAR, ADCY5, ADGRG1, ADGRG6, ADK, ADNP, ADPRS, ADSL, AFF2, AFF4, AFG2A, AFG3L2, AGA, AGL, AGPS, AGXT, AHDC1, AHI1, AIFM1, AIMP1, AIPL1, AIRE, AK2, AKR1D1, AKT1, AKT3, ALAD, ALDH18A1, ALDH3A2, ALDH4A1, ALDH5A1, ALDH7A1, ALDOA, ALDOB, ALG1, ALG11, ALG12, ALG13, ALG3, ALG6, ALG8, ALMS1, ALPL, ALX3, ALX4, AMER1, AMPD2, AMT, ANKH, ANKRD11, ANO5, ANTXR1, AP1S1, AP1S2, AP3B1, AP3B2, AP4B1, AP4E1, AP4M1, AP4S1, ARCN1, ARFGEF2, ARG1, ARHGEF6, ARHGEF9, ARID1A, ARID1B, ARID2, ARL13B, ARL14EP, ARL6, ARMC9, ARSA, ARSB, ARSL, ARV1, ARX, ASAH1, ASH1L, ASL, ASPA, ASPM, ASS1, ASXL1, ASXL2, ASXL3, ATAD3A, ATIC, ATL1, ATM, ATP13A2, ATP1A1, ATP1A2, ATP1A3, ATP6AP2, ATP6V0A2, ATP6V1A, ATP6V1B1, ATP6V1B2, ATP7A, ATP8B1, ATR, ATRX, AUH, AUTS2, B3GALNT2, B3GALT6, B3GLCT, B4GALNT1, B4GALT7, BBS1, BBS10, BBS12, BBS2, BBS4, BBS5, BBS7, BBS9, BCAP31, BCKDHA, BCKDHB, BCKDK, BCL11A, BCOR, BCS1L, BFSP2, BGN, BHLHA9, BICD2, BLM, BLTP1, BMP4, BMPER, BMPR1B, BOLA3, BPNT2, BPTF, BRAF, BRAT1, BRF1, BRPF1, BRWD3, BSCL2, BSND, BTD, BUB1B, C12orf57, C19orf12, C2CD3, CA2, CA8, CACNA1A, CACNA1C, CACNA1D, CACNA1G, CAMK2A, CAMK2B, CAMTA1, CARS2, CASK, CASR, CBL, CBS, CC2D1A, CC2D2A, CCBE1, CCDC22, CCDC40, CCDC88C, CCND2, CCNO, CCT5, CD96, CDC42, CDC6, CDH11, CDH15, CDH23, CDH3, CDK13, CDK16, CDK5RAP2, CDKL5, CDKN1C, CDON, CENPF, CEP104, CEP135, CEP152, CEP290, CEP41, CEP57, CEP63, CEP83, CERT1, CFAP418, CHAMP1, CHD2, CHD4, CHD7, CHD8, CHL1, CHM, CHMP1A, CHRDL1, CHRNG, CHST14, CHST3, CHSY1, CHUK, CIB2, CIC, CIT, CKAP2L, CLCN2, CLCN4, CLCN7, CLDN19, CLN3, CLN5, CLN6, CLN8, CLP1, CLPB, CLTC, CNKSR2, CNNM2, CNOT3, CNTNAP2, COA8, COASY, COG1, COG4, COG5, COG7, COG8, COL10A1, COL11A1, COL18A1, COL1A1, COL2A1, COL4A1, COL4A2, COL4A3, COL4A4, COL6A1, COL9A1, COL9A2, COL9A3, COLEC11, COMP, COQ4, COQ8A, COQ9, COX10, COX15, COX6B1, COX7B, CPAP, CPLANE1, CPS1, CRADD, CRB1, CRB2, CRBN, CREBBP, CRPPA, CRX, CRYAA, CRYBA1, CRYBB1, CRYBB2, CRYBB3, CRYGD, CSNK2A1, CSNK2B, CSPP1, CSTB, CTC1, CTCF, CTDP1, CTNNB1, CTNS, CTSA, CTSD, CTSF, CTSK, CUL4B, CUX2, CYB5R3, CYC1, CYP1B1, CYP27A1, CYP2U1, CYP7B1, D2HGDH, DAG1, DARS1, DARS2, DBT, DCAF17, DCC, DCHS1, DCX, DDB2, DDC, DDHD2, DDOST, DDX11, DDX3X, DDX53, DEAF1, DENND5A, DEPDC5, DHCR24, DHCR7, DHDDS, DHFR, DHTKD1, DHX30, DIAPH1, DIP2B, DIS3L2, DKC1, DLAT, DLD, DLG1, DLG2, DLG3, DLG4, DLL3, DLL4, DMD, DMP1, DNAAF11, DNAAF19, DNAAF3, DNAAF4, DNAJC12, DNAJC19, DNM1, DNMT3A, DNMT3B, DOCK6, DOCK7, DOCK8, DOLK, DPAGT1, DPF2, DPM1, DPM3, DPP6, DPYD, DRC2, DRC4, DSPP, DSTYK, DVL1, DYM, DYNC1H1, DYNC2H1, DYNC2I2, DYRK1A, EBF3, EBP, ECEL1, EDA, EDNRA, EED, EEF1A2, EEF1B2, EFTUD2, EHMT1, EIF2AK3, EIF2S3, EIF3F, EIF4A3, ELAC2, ELN, ELOVL4, ELP2, EML1, EMX2, ENPP1, EOGT, EP300, EPB41L1, EPG5, ERCC1, ERCC2, ERCC3, ERCC4, ERCC5, ERCC6, ERCC6L2, ERCC8, ERF, ERLIN2, ERMARD, ESCO2, ETFA, ETFB, ETFDH, ETHE1, EVC, EVC2, EXOSC3, EXT2, EXTL3, EYA1, EZH2, FA2H, FAAH2, FAM111A, FAM120C, FAM161A, FAM20A, FAM20C, FANCA, FANCC, FANCD2, FANCE, FANCF, FANCG, FANCI, FAR1, FAT4, FBN1, FBP1, FBXL4, FBXO11, FBXW4, FERRY3, FGD1, FGF10, FGF12, FGF14, FGF3, FGFR2, FH, FHL1, FIG4, FKBP14, FKRP, FKTN, FLNA, FLNB, FLT4, FLVCR1, FLVCR2, FMN2, FMR1, FOLR1, FOXC1, FOXC2, FOXE1, FOXE3, FOXF1, FOXG1, FOXN1, FOXP1, FOXP2, FOXRED1, FRAS1, FREM2, FRMPD4, FTCD, FTL, FTO, FTSJ1, FUCA1, FUT8, FXN, FYCO1, FZD6, GAA, GABBR2, GABRA1, GABRB2, GABRB3, GABRG2, GALC, GALE, GALK1, GALT, GAMT, GATA2, GATA4, GATA6, GATAD2B, GATM, GBA1, GBA2, GCDH, GCH1, GDF5, GDF6, GDI1, GFAP, GFER, GFM1, GHR, GJA1, GJA3, GJA8, GJB1, GJB2, GJB3, GJC2, GK, GLB1, GLDC, GLE1, GLI2, GLI3, GLIS3, GLMN, GLUL, GLYCTK, GM2A, GMPPA, GMPPB, GNAI1, GNAI3, GNAO1, GNAS, GNB1, GNPAT, GNPTAB, GNPTG, GNS, GPAA1, GPC3, GPR179, GPSM2, GRHL3, GRIA1, GRIA2, GRIA3, GRIA4, GRID2, GRIK2, GRIN1, GRIN2A, GRIN2B, GRIN2D, GRM1, GRM6, GSS, GTF2H5, GTPBP2, GTPBP3, GUCY2C, GUSB, H1-4, H4C3, HACE1, HADH, HADHA, HAX1, HCCS, HCFC1, HCN1, HDAC4, HDAC8, HECW2, HERC1, HESX1, HEXA, HEXB, HGSNAT, HIBCH, HINT1, HIVEP2, HLCS, HMGCL, HMGCS2, HNF1B, HNF4A, HNRNPH2, HNRNPK, HNRNPU, HOXA1, HOXA13, HOXC13, HOXD13, HPD, HPGD, HPRT1, HPS1, HPSE2, HR, HRAS, HSD17B10, HSD17B4, HSD3B7, HSF4, HSPD1, HSPG2, HTRA2, HTT, HUWE1, HYAL1, HYCC1, HYDIN, HYLS1, IARS1, IBA57, IDH2, IDS, IDUA, IER3IP1, IFIH1, IFITM5, IFT122, IFT172, IFT43, IFT80, IGF1, IGF1R, IGF2, IHH, IKBKG, IL11RA, IL1RAPL1, IL1RAPL2, INPP5E, INPP5K, INPPL1, IQSEC2, IRF2BPL, IRF6, IRX5, ITGA7, ITPR1, IVD, JAG1, JAGN1, JAK3, JAM3, KANSL1, KARS1, KAT6A, KAT6B, KBTBD13, KCNA2, KCNB1, KCNC1, KCNC3, KCND3, KCNH1, KCNJ10, KCNJ11, KCNJ6, KCNK9, KCNQ1, KCNQ2, KCNQ3, KCNQ5, KCNT1, KCTD1, KCTD7, KDM1A, KDM5B, KDM5C, KDM6A, KIAA0586, KIDINS220, KIF11, KIF1A, KIF22, KIF2A, KIF5A, KIF5C, KIF7, KIFBP, KIRREL3, KIT, KLF1, KLHL15, KLHL40, KMT2A, KMT2B, KMT2C, KMT2D, KNL1, KPTN, KRAS, L1CAM, L2HGDH, LAMA1, LAMA2, LAMB1, LAMC3, LAMP2, LARGE1, LARP7, LDB3, LEMD3, LFNG, LGI4, LHX3, LHX4, LIG4, LINS1, LMBRD1, LMNA, LMX1B, LONP1, LRP2, LRP4, LRP5, LRPPRC, LTBP2, LTBP3, MAB21L2, MAF, MAGEL2, MAN1B1, MAN2B1, MANBA, MAOA, MAP2K1, MAP2K2, MAP3K1, MAPK10, MAPRE2, MASP1, MAT1A, MATN3, MBD5, MBOAT7, MBTPS2, MC2R, MCCC1, MCCC2, MCOLN1, MCPH1, MDH2, MECP2, MED12, MED13L, MED17, MED23, MED25, MEF2C, MESP2, MFF, MFRP, MFSD2A, MFSD8, MGAT2, MGP, MICU1, MID1, MKKS, MKS1, MLC1, MLYCD, MMAA, MMAB, MMACHC, MMADHC, MMP13, MMUT, MNX1, MOCS1, MOCS2, MOGS, MPDU1, MPI, MPLKIP, MRPS22, MSL3, MSMO1, MSX1, MSX2, MTHFR, MTO1, MTOR, MTR, MTRFR, MTRR, MVK, MYCN, MYH6, MYH8, MYH9, MYO5A, MYO5B, MYT1L, NAA10, NAA15, NACC1, NAGA, NAGLU, NAGS, NALCN, NANS, NBAS, NBN, NDE1, NDP, NDST1, NDUFA1, NDUFAF2, NDUFS1, NDUFS4, NDUFS7, NDUFS8, NDUFV1, NEK1, NEU1, NEXMIF, NF1, NFIA, NFIX, NFU1, NGLY1, NHS, NIPBL, NKX2-1, NKX3-2, NLGN3, NMNAT1, NODAL, NOG, NONO, NOTCH2, NPC1, NPC2, NPHP1, NPHP3, NPHP4, NPHS1, NPR2, NR2F1, NR2F2, NR5A1, NRAS, NRXN1, NRXN2, NSD1, NSDHL, NSUN2, NT5C2, NT5C3A, NTRK1, NUBPL, NUP107, NUP62, NYX, OCLN, OCRL, ODAD1, ODAD2, ODAPH, OFD1, OGT, OPA3, OPHN1, ORC6, OSGEP, OTC, OTOGL, OTUD6B, OTULIN, OTX2, PACS1, PACS2, PAFAH1B1, PAH, PAK3, PAPSS2, PARN, PAX3, PAX6, PAX8, PAX9, PC, PCARE, PCCA, PCCB, PCDH19, PCGF2, PCNT, PDE4D, PDE6G, PDGFRB, PDHA1, PDHX, PDSS1, PDSS2, PEPD, PET100, PEX1, PEX10, PEX11B, PEX12, PEX13, PEX14, PEX16, PEX19, PEX2, PEX26, PEX3, PEX5, PEX6, PEX7, PGAP1, PGAP2, PGAP3, PGK1, PGM1, PGM3, PHF21A, PHF6, PHF8, PHGDH, PHIP, PIGA, PIGH, PIGL, PIGN, PIGO, PIGT, PIGV, PIK3CA, PIK3R1, PIK3R2, PITX2, PITX3, PKD1L1, PKHD1, PLA2G6, PLAA, PLCB1, PLK4, PLOD2, PLP1, PLPBP, PMM2, PMS2, PNKP, PNPLA6, PNPO, PNPT1, POC1B, POGZ, POLD1, POLG, POLR1C, POLR1D, POLR3A, POLR3B, POMGNT1, POMGNT2, POMT1, POMT2, PORCN, POU1F1, PPA2, PPM1D, PPP1CB, PPP2R1A, PPP2R5D, PPT1, PQBP1, PRDM12, PRKD1, PRMT7, PRODH, PROP1, PRPS1, PRRT2, PRSS12, PRSS56, PRUNE1, PSAP, PSMB8, PSMD12, PSPH, PTCH1, PTCHD1, PTDSS1, PTEN, PTF1A, PTH1R, PTHLH, PTPN11, PTPN23, PTS, PUF60, PURA, PUS1, PYCR1, PYCR2, QDPR, QRICH1, RAB11B, RAB18, RAB23, RAB39B, RAB3GAP1, RAB3GAP2, RAC1, RAD21, RAF1, RAI1, RARB, RARS2, RASA1, RAX, RBBP8, RBM10, RBPJ, RELN, RERE, RETREG1, RFT1, RHOBTB2, RIT1, RLIM, RMND1, RNASEH2A, RNASEH2B, RNASEH2C, RNASET2, RNF125, RNF135, ROBO3, ROGDI, ROR2, RORA, RPE65, RPGRIP1, RPGRIP1L, RPL10, RPS19, RPS23, RPS6KA3, RRM2B, RSPH1, RSPH3, RSPO4, RTEL1, RTN4IP1, RTTN, RUNX2, RXYLT1, SACS, SALL1, SALL4, SAMD9, SAMHD1, SATB2, SBDS, SC5D, SCAPER, SCARF2, SCN11A, SCN1A, SCN2A, SCN3A, SCN4A, SCN8A, SCO1, SCO2, SDCCAG8, SDHA, SDHAF1, SEC23B, SERAC1, SET, SETBP1, SETD1A, SETD1B, SETD2, SETD5, SGPL1, SGSH, SH3PXD2B, SHANK1, SHANK2, SHANK3, SHH, SHOC2, SHROOM4, SIK1, SIL1, SIN3A, SIX1, SIX3, SIX5, SKI, SKIC2, SKIC3, SLC12A5, SLC12A6, SLC13A5, SLC16A2, SLC17A5, SLC19A3, SLC1A4, SLC25A1, SLC25A12, SLC25A15, SLC25A22, SLC25A26, SLC25A38, SLC26A2, SLC27A4, SLC2A1, SLC2A2, SLC33A1, SLC35A1, SLC35A2, SLC35C1, SLC35D1, SLC39A13, SLC39A14, SLC39A8, SLC45A1, SLC46A1, SLC4A1, SLC4A11, SLC4A4, SLC5A5, SLC6A1, SLC6A17, SLC6A19, SLC6A3, SLC6A8, SLC6A9, SLC9A6, SLX4, SMAD3, SMAD4, SMARCA2, SMARCA4, SMARCB1, SMARCD2, SMARCE1, SMC1A, SMC3, SMCHD1, SMOC1, SMPD1, SMPD4, SMS, SNAP29, SNRPB, SNX14, SON, SOS1, SOX10, SOX11, SOX17, SOX2, SOX3, SOX5, SOX9, SPAG1, SPART, SPECC1L, SPEG, SPG11, SPR, SPRED1, SPTAN1, SPTBN2, SRCAP, SRD5A3, SRGAP3, SRY, SSR4, ST3GAL3, ST3GAL5, STAG1, STAMBP, STAR, STAT1, STIL, STRA6, STRADA, STS, STT3A, STX1B, STXBP1, SUCLG1, SUMF1, SUOX, SURF1, SYN1, SYNGAP1, SYNJ1, SYP, SYT1, SZT2, TAB2, TAF1, TAF13, TAF6, TANGO2, TAT, TBC1D23, TBC1D24, TBCD, TBCE, TBCK, TBL1XR1, TBR1, TBX1, TBX15, TBX20, TBX22, TBX3, TBX4, TBX5, TBXAS1, TCF12, TCF20, TCF4, TCN2, TCTN2, TCTN3, TECPR2, TEK, TERT, TGFB1, TGFB2, TGFB3, TGIF1, TH, THOC2, THOC6, THRA, THRB, TLK2, TMCO1, TMEM126B, TMEM165, TMEM216, TMEM231, TMEM237, TMEM240, TMEM67, TMEM70, TMPRSS6, TMTC3, TNIK, TOE1, TP63, TPP1, TRAPPC11, TRAPPC2, TRAPPC6B, TRAPPC9, TREX1, TRIM32, TRIO, TRIP11, TRIP12, TRIT1, TRMT1, TRMT10A, TRPM1, TRPS1, TRPV4, TSC1, TSC2, TSEN2, TSEN34, TSEN54, TSFM, TSHB, TSHR, TSPAN7, TTC19, TTC8, TTI2, TUBA1A, TUBA8, TUBB, TUBB2A, TUBB2B, TUBB3, TUBB4A, TUBG1, TUBGCP4, TUBGCP6, TUSC3, TWIST1, TWIST2, TXNL4A, TYR, TYRP1, UBA5, UBE2A, UBE3A, UBE3B, UBR1, UBTF, UGT1A1, UMPS, UNC80, UPB1, UPF3B, UROC1, UROS, USB1, USP27X, USP9X, UVSSA, VAMP1, VIPAS39, VLDLR, VPS13B, VPS33B, VPS53, VRK1, VSX2, WAC, WASF1, WASHC5, WDPCP, WDR19, WDR26, WDR35, WDR4, WDR45, WDR45B, WDR62, WDR73, WDR81, WNT1, WNT10B, WNT3, WNT7A, WRAP53, WWOX, XPA, XPC, XRCC4, XYLT1, YWHAG, YY1, ZBTB18, ZBTB20, ZBTB24, ZC3H14, ZC4H2, ZDHHC9, ZEB2, ZFP57, ZFYVE26, ZIC1, ZIC2, ZIC3, ZMPSTE24, ZMYND11, ZNF148, ZNF335, ZNF711, ZSWIM6
Column: 13578_2024_1268_MOESM7_ESM.xlsx-ID_associated_gene-Gene_Name

Genes (1386): AAAS, AARS1, AASS, ABCB11, ABCC6, ABCC9, ABCD1, ABCD4, ABHD5, ACAD9, ACADM, ACADS, ACADVL, ACAN, ACAT1, ACO2, ACOX1, ACP5, ACSL4, ACTA2, ACTB, ACTG1, ACTL6A, ACVR1, ACY1, ADA, ADAR, ADCY5, ADGRG1, ADGRG6, ADK, ADNP, ADPRS, ADSL, AFF2, AFF4, AFG2A, AFG3L2, AGA, AGL, AGPS, AGXT, AHDC1, AHI1, AIFM1, AIMP1, AIPL1, AIRE, AK2, AKR1D1, AKT1, AKT3, ALAD, ALDH18A1, ALDH3A2, ALDH4A1, ALDH5A1, ALDH7A1, ALDOA, ALDOB, ALG1, ALG11, ALG12, ALG13, ALG3, ALG6, ALG8, ALMS1, ALPL, ALX3, ALX4, AMER1, AMPD2, AMT, ANKH, ANKRD11, ANO5, ANTXR1, AP1S1, AP1S2, AP3B1, AP3B2, AP4B1, AP4E1, AP4M1, AP4S1, ARCN1, ARFGEF2, ARG1, ARHGEF6, ARHGEF9, ARID1A, ARID1B, ARID2, ARL13B, ARL14EP, ARL6, ARMC9, ARSA, ARSB, ARSL, ARV1, ARX, ASAH1, ASH1L, ASL, ASPA, ASPM, ASS1, ASXL1, ASXL2, ASXL3, ATAD3A, ATIC, ATL1, ATM, ATP13A2, ATP1A1, ATP1A2, ATP1A3, ATP6AP2, ATP6V0A2, ATP6V1A, ATP6V1B1, ATP6V1B2, ATP7A, ATP8B1, ATR, ATRX, AUH, AUTS2, B3GALNT2, B3GALT6, B3GLCT, B4GALNT1, B4GALT7, BBS1, BBS10, BBS12, BBS2, BBS4, BBS5, BBS7, BBS9, BCAP31, BCKDHA, BCKDHB, BCKDK, BCL11A, BCOR, BCS1L, BFSP2, BGN, BHLHA9, BICD2, BLM, BLTP1, BMP4, BMPER, BMPR1B, BOLA3, BPNT2, BPTF, BRAF, BRAT1, BRF1, BRPF1, BRWD3, BSCL2, BSND, BTD, BUB1B, C12orf57, C19orf12, C2CD3, CA2, CA8, CACNA1A, CACNA1C, CACNA1D, CACNA1G, CAMK2A, CAMK2B, CAMTA1, CARS2, CASK, CASR, CBL, CBS, CC2D1A, CC2D2A, CCBE1, CCDC22, CCDC40, CCDC88C, CCND2, CCNO, CCT5, CD96, CDC42, CDC6, CDH11, CDH15, CDH23, CDH3, CDK13, CDK16, CDK5RAP2, CDKL5, CDKN1C, CDON, CENPF, CEP104, CEP135, CEP152, CEP290, CEP41, CEP57, CEP63, CEP83, CERT1, CFAP418, CHAMP1, CHD2, CHD4, CHD7, CHD8, CHL1, CHM, CHMP1A, CHRDL1, CHRNG, CHST14, CHST3, CHSY1, CHUK, CIB2, CIC, CIT, CKAP2L, CLCN2, CLCN4, CLCN7, CLDN19, CLN3, CLN5, CLN6, CLN8, CLP1, CLPB, CLTC, CNKSR2, CNNM2, CNOT3, CNTNAP2, COA8, COASY, COG1, COG4, COG5, COG7, COG8, COL10A1, COL11A1, COL18A1, COL1A1, COL2A1, COL4A1, COL4A2, COL4A3, COL4A4, COL6A1, COL9A1, COL9A2, COL9A3, COLEC11, COMP, COQ4, COQ8A, COQ9, COX10, COX15, COX6B1, COX7B, CPAP, CPLANE1, CPS1, CRADD, CRB1, CRB2, CRBN, CREBBP, CRPPA, CRX, CRYAA, CRYBA1, CRYBB1, CRYBB2, CRYBB3, CRYGD, CSNK2A1, CSNK2B, CSPP1, CSTB, CTC1, CTCF, CTDP1, CTNNB1, CTNS, CTSA, CTSD, CTSF, CTSK, CUL4B, CUX2, CYB5R3, CYC1, CYP1B1, CYP27A1, CYP2U1, CYP7B1, D2HGDH, DAG1, DARS1, DARS2, DBT, DCAF17, DCC, DCHS1, DCX, DDB2, DDC, DDHD2, DDOST, DDX11, DDX3X, DDX53, DEAF1, DENND5A, DEPDC5, DHCR24, DHCR7, DHDDS, DHFR, DHTKD1, DHX30, DIAPH1, DIP2B, DIS3L2, DKC1, DLAT, DLD, DLG1, DLG2, DLG3, DLG4, DLL3, DLL4, DMD, DMP1, DNAAF11, DNAAF19, DNAAF3, DNAAF4, DNAJC12, DNAJC19, DNM1, DNMT3A, DNMT3B, DOCK6, DOCK7, DOCK8, DOLK, DPAGT1, DPF2, DPM1, DPM3, DPP6, DPYD, DRC2, DRC4, DSPP, DSTYK, DVL1, DYM, DYNC1H1, DYNC2H1, DYNC2I2, DYRK1A, EBF3, EBP, ECEL1, EDA, EDNRA, EED, EEF1A2, EEF1B2, EFTUD2, EHMT1, EIF2AK3, EIF2S3, EIF3F, EIF4A3, ELAC2, ELN, ELOVL4, ELP2, EML1, EMX2, ENPP1, EOGT, EP300, EPB41L1, EPG5, ERCC1, ERCC2, ERCC3, ERCC4, ERCC5, ERCC6, ERCC6L2, ERCC8, ERF, ERLIN2, ERMARD, ESCO2, ETFA, ETFB, ETFDH, ETHE1, EVC, EVC2, EXOSC3, EXT2, EXTL3, EYA1, EZH2, FA2H, FAAH2, FAM111A, FAM120C, FAM161A, FAM20A, FAM20C, FANCA, FANCC, FANCD2, FANCE, FANCF, FANCG, FANCI, FAR1, FAT4, FBN1, FBP1, FBXL4, FBXO11, FBXW4, FERRY3, FGD1, FGF10, FGF12, FGF14, FGF3, FGFR2, FH, FHL1, FIG4, FKBP14, FKRP, FKTN, FLNA, FLNB, FLT4, FLVCR1, FLVCR2, FMN2, FMR1, FOLR1, FOXC1, FOXC2, FOXE1, FOXE3, FOXF1, FOXG1, FOXN1, FOXP1, FOXP2, FOXRED1, FRAS1, FREM2, FRMPD4, FTCD, FTL, FTO, FTSJ1, FUCA1, FUT8, FXN, FYCO1, FZD6, GAA, GABBR2, GABRA1, GABRB2, GABRB3, GABRG2, GALC, GALE, GALK1, GALT, GAMT, GATA2, GATA4, GATA6, GATAD2B, GATM, GBA1, GBA2, GCDH, GCH1, GDF5, GDF6, GDI1, GFAP, GFER, GFM1, GHR, GJA1, GJA3, GJA8, GJB1, GJB2, GJB3, GJC2, GK, GLB1, GLDC, GLE1, GLI2, GLI3, GLIS3, GLMN, GLUL, GLYCTK, GM2A, GMPPA, GMPPB, GNAI1, GNAI3, GNAO1, GNAS, GNB1, GNPAT, GNPTAB, GNPTG, GNS, GPAA1, GPC3, GPSM2, GRHL3, GRIA1, GRIA2, GRIA3, GRIA4, GRID2, GRIK2, GRIN1, GRIN2A, GRIN2B, GRIN2D, GRM1, GRM6, GSS, GTF2H5, GTPBP2, GTPBP3, GUCY2C, GUSB, H1-4, H4C3, HACE1, HADH, HADHA, HAX1, HCCS, HCFC1, HCN1, HDAC4, HDAC8, HECW2, HERC1, HESX1, HEXA, HEXB, HGSNAT, HIBCH, HINT1, HIVEP2, HLCS, HMGCL, HMGCS2, HNF4A, HNRNPH2, HNRNPK, HNRNPU, HOXA1, HOXA13, HOXC13, HOXD13, HPD, HPGD, HPRT1, HPS1, HPSE2, HR, HRAS, HSD17B10, HSD17B4, HSD3B7, HSF4, HSPD1, HSPG2, HTRA2, HTT, HUWE1, HYAL1, HYCC1, HYDIN, HYLS1, IARS1, IBA57, IDH2, IDS, IDUA, IER3IP1, IFIH1, IFITM5, IFT122, IFT172, IFT43, IFT80, IGF1, IGF1R, IGF2, IHH, IL11RA, IL1RAPL1, IL1RAPL2, INPP5E, INPP5K, INPPL1, IQSEC2, IRF2BPL, IRF6, IRX5, ITGA7, ITPR1, IVD, JAG1, JAGN1, JAK3, JAM3, KANSL1, KARS1, KAT6A, KAT6B, KBTBD13, KCNA2, KCNB1, KCNC1, KCNC3, KCND3, KCNH1, KCNJ10, KCNJ11, KCNJ6, KCNK9, KCNQ1, KCNQ2, KCNQ3, KCNQ5, KCNT1, KCTD1, KCTD7, KDM1A, KDM5B, KDM5C, KDM6A, KIAA0586, KIDINS220, KIF11, KIF1A, KIF22, KIF2A, KIF5A, KIF5C, KIF7, KIFBP, KIRREL3, KIT, KLF1, KLHL15, KLHL40, KMT2A, KMT2B, KMT2C, KMT2D, KNL1, KPTN, KRAS, L1CAM, L2HGDH, LAMA1, LAMA2, LAMB1, LAMC3, LAMP2, LARGE1, LARP7, LDB3, LEMD3, LFNG, LGI4, LHX3, LHX4, LIG4, LINS1, LMBRD1, LMNA, LMX1B, LONP1, LRP2, LRP4, LRP5, LRPPRC, LTBP2, LTBP3, MAB21L2, MAF, MAGEL2, MAN1B1, MAN2B1, MANBA, MAOA, MAP2K1, MAP2K2, MAP3K1, MAPK10, MAPRE2, MASP1, MAT1A, MATN3, MBD5, MBOAT7, MBTPS2, MC2R, MCCC1, MCCC2, MCOLN1, MCPH1, MDH2, MECP2, MED12, MED13L, MED17, MED23, MED25, MEF2C, MESP2, MFF, MFRP, MFSD2A, MFSD8, MGAT2, MGP, MICU1, MID1, MKKS, MKS1, MLC1, MLYCD, MMAA, MMAB, MMACHC, MMADHC, MMP13, MMUT, MNX1, MOCS1, MOCS2, MOGS, MPDU1, MPI, MPLKIP, MRPS22, MSL3, MSMO1, MSX1, MSX2, MTHFR, MTO1, MTOR, MTR, MTRFR, MTRR, MVK, MYCN, MYH6, MYH8, MYH9, MYO5A, MYO5B, MYT1L, NAA10, NAA15, NACC1, NAGA, NAGLU, NAGS, NALCN, NANS, NBAS, NBN, NDE1, NDP, NDST1, NDUFA1, NDUFAF2, NDUFS1, NDUFS4, NDUFS7, NDUFS8, NDUFV1, NEK1, NEU1, NEXMIF, NF1, NFIA, NFIX, NFU1, NGLY1, NHS, NIPBL, NKX2-1, NKX3-2, NLGN3, NMNAT1, NODAL, NOG, NONO, NOTCH2, NPC1, NPC2, NPHP1, NPHP3, NPHP4, NPHS1, NPR2, NR2F1, NR2F2, NR5A1, NRAS, NRXN1, NRXN2, NSD1, NSDHL, NSUN2, NT5C2, NT5C3A, NTRK1, NUBPL, NUP107, NUP62, NYX, OCLN, OCRL, ODAD1, ODAD2, ODAPH, OFD1, OGT, OPA3, OPHN1, ORC6, OSGEP, OTC, OTOGL, OTUD6B, OTULIN, OTX2, PACS1, PACS2, PAFAH1B1, PAH, PAK3, PAPSS2, PARN, PAX3, PAX6, PAX8, PAX9, PC, PCARE, PCCA, PCCB, PCDH19, PCNT, PDE4D, PDE6G, PDGFRB, PDHA1, PDHX, PDSS1, PDSS2, PEPD, PET100, PEX1, PEX10, PEX11B, PEX12, PEX13, PEX14, PEX16, PEX19, PEX2, PEX26, PEX3, PEX5, PEX6, PEX7, PGAP1, PGAP2, PGAP3, PGK1, PGM1, PGM3, PHF21A, PHF6, PHF8, PHGDH, PHIP, PIGA, PIGH, PIGL, PIGN, PIGO, PIGT, PIGV, PIK3CA, PIK3R1, PIK3R2, PITX2, PITX3, PKD1L1, PKHD1, PLA2G6, PLAA, PLCB1, PLK4, PLOD2, PLP1, PLPBP, PMM2, PMS2, PNKP, PNPLA6, PNPO, PNPT1, POC1B, POGZ, POLD1, POLG, POLR1C, POLR1D, POLR3A, POLR3B, POMGNT1, POMGNT2, POMT1, POMT2, PORCN, POU1F1, PPA2, PPM1D, PPP1CB, PPP2R1A, PPP2R5D, PPT1, PQBP1, PRDM12, PRKD1, PRMT7, PRODH, PROP1, PRPS1, PRRT2, PRSS12, PRSS56, PRUNE1, PSAP, PSMB8, PSMD12, PSPH, PTCH1, PTCHD1, PTDSS1, PTEN, PTF1A, PTH1R, PTHLH, PTPN11, PTPN23, PTS, PUF60, PURA, PUS1, PYCR1, PYCR2, QARS1, QDPR, QRICH1, RAB11B, RAB18, RAB23, RAB39B, RAB3GAP1, RAB3GAP2, RAC1, RAD21, RAF1, RAI1, RARB, RARS2, RASA1, RAX, RBBP8, RBM10, RBPJ, RELN, RERE, RETREG1, RFT1, RHOBTB2, RIT1, RLIM, RMND1, RNASEH2A, RNASEH2B, RNASEH2C, RNASET2, RNF125, RNF135, ROBO3, ROGDI, ROR2, RORA, RPE65, RPGRIP1, RPGRIP1L, RPL10, RPS19, RPS23, RPS6KA3, RRM2B, RSPH1, RSPH3, RSPO4, RTEL1, RTN4IP1, RTTN, RUNX2, RXYLT1, SACS, SALL1, SALL4, SAMD9, SAMHD1, SATB2, SBDS, SC5D, SCAPER, SCARF2, SCN11A, SCN1A, SCN2A, SCN3A, SCN4A, SCN8A, SCO1, SDCCAG8, SDHA, SDHAF1, SEC23B, SERAC1, SET, SETBP1, SETD1A, SETD1B, SETD2, SETD5, SGPL1, SGSH, SH3PXD2B, SHANK1, SHANK2, SHANK3, SHH, SHOC2, SHROOM4, SIK1, SIL1, SIN3A, SIX1, SIX3, SIX5, SKI, SKIC2, SKIC3, SLC12A5, SLC12A6, SLC13A5, SLC16A2, SLC17A5, SLC19A3, SLC1A4, SLC25A1, SLC25A12, SLC25A15, SLC25A22, SLC25A26, SLC25A38, SLC26A2, SLC27A4, SLC2A1, SLC2A2, SLC33A1, SLC35A1, SLC35A2, SLC35C1, SLC35D1, SLC39A13, SLC39A14, SLC39A8, SLC45A1, SLC46A1, SLC4A1, SLC4A11, SLC4A4, SLC5A5, SLC6A1, SLC6A17, SLC6A19, SLC6A3, SLC6A8, SLC6A9, SLC9A6, SLX4, SMAD3, SMAD4, SMARCA2, SMARCA4, SMARCB1, SMARCD2, SMARCE1, SMC1A, SMC3, SMCHD1, SMOC1, SMPD1, SMPD4, SMS, SNAP29, SNRPB, SNX14, SON, SOS1, SOX10, SOX11, SOX17, SOX2, SOX3, SOX5, SOX9, SPAG1, SPART, SPECC1L, SPEG, SPG11, SPR, SPRED1, SPTAN1, SPTBN2, SRCAP, SRD5A3, SRGAP3, SRY, SSR4, ST3GAL3, ST3GAL5, STAG1, STAMBP, STAR, STAT1, STIL, STRA6, STRADA, STS, STT3A, STX1B, STXBP1, SUCLG1, SUMF1, SUOX, SURF1, SYN1, SYNGAP1, SYNJ1, SYP, SYT1, SZT2, TAB2, TAF1, TAF13, TAF6, TAFAZZIN, TANGO2, TAT, TBC1D23, TBC1D24, TBCD, TBCK, TBL1XR1, TBR1, TBX1, TBX15, TBX20, TBX22, TBX3, TBX4, TBX5, TBXAS1, TCF12, TCF20, TCF4, TCN2, TCTN2, TCTN3, TECPR2, TEK, TERT, TGFB1, TGFB2, TGFB3, TGIF1, TH, THOC2, THOC6, THRA, THRB, TLK2, TMCO1, TMEM126B, TMEM165, TMEM216, TMEM231, TMEM237, TMEM240, TMEM67, TMEM70, TMPRSS6, TMTC3, TNIK, TOE1, TP63, TPP1, TRAPPC11, TRAPPC2, TRAPPC6B, TRAPPC9, TREX1, TRIM32, TRIO, TRIP11, TRIP12, TRIT1, TRMT1, TRMT10A, TRPM1, TRPS1, TRPV4, TSC1, TSC2, TSEN2, TSEN34, TSEN54, TSFM, TSHB, TSHR, TSPAN7, TTC19, TTC8, TTI2, TUBA1A, TUBA8, TUBB, TUBB2A, TUBB2B, TUBB3, TUBB4A, TUBG1, TUBGCP4, TUBGCP6, TUSC3, TWIST1, TWIST2, TXNL4A, TYR, TYRP1, UBA5, UBE2A, UBE3A, UBE3B, UBR1, UBTF, UGT1A1, UMPS, UNC80, UPB1, UPF3B, UROC1, UROS, USB1, USP9X, UVSSA, VAMP1, VIPAS39, VLDLR, VPS13B, VPS33B, VPS53, VRK1, VSX2, WAC, WASF1, WASHC5, WDPCP, WDR19, WDR26, WDR35, WDR4, WDR45, WDR45B, WDR62, WDR73, WDR81, WNT1, WNT10B, WNT3, WNT7A, WRAP53, WWOX, XPA, XPC, XRCC4, XYLT1, YWHAG, YY1, ZBTB18, ZBTB20, ZBTB24, ZC3H14, ZC4H2, ZDHHC9, ZEB2, ZFP57, ZFYVE26, ZIC1, ZIC2, ZIC3, ZMPSTE24, ZMYND11, ZNF148, ZNF335, ZNF711, ZSWIM6
Column: 13578_2024_1268_MOESM7_ESM.xlsx-ID_associated_gene-EnsemblId_GRch37

Paper: PMC11212353 (part 5 of 6)
